Paper: PMC12783168
Gene lists read by software from the paper's tables and supplementary files (Rummagene). Names were converted to human gene symbols, whatever the organism studied; row order is not kept.

Column: 216_2025_5908_MOESM1_ESM.pdf-0-Page_number
Genes (11): RPS16, RPS20, RPS19, RPS23, RPS15, RPS5, RPS24, RPS21, RPS18, RPS13, RPS17
